Paper: PMC6021324
Gene lists read by software from the paper's tables and supplementary files (Rummagene). Names were converted to human gene symbols, whatever the organism studied; row order is not kept.

Column: oncotarget-09-28042.nxml--Gene
Caption: antiproliferative mechanism of the mono and bis(carbene) complex, proteome profiles of control, Au(NHC) and Au(NHC)**2**  Differentially expressed protein spots identified by MALDI TOF/TOF mass spectrometry analysisPMFScoredHSPA4HSPA9CCT6ASTIP1PPIBGAPDHALDOATPI1UGP2ACO2AK2ATP5C1CYP4A22VCPMTHFD2OXCT1DUTHIBCHTUFMEEF2EEF1DWDR61SYNCRIPHNRNPKHNRNPFHNRNPDHNRNPA2B1HNRNPA1RBM4ZNF486ZNF18SERBP1NMIPA2G4NPM1ZAKPSMC6TUBBCAPZA1TPM3COF1CKAP2VCAM1PRDX1VDAC2OSBPL1ARUVBL1SSBP
Genes (48): HNRNPA2B1 ALDOA HSPA4 HSPA9 EEF1D HNRNPK TUBB VCAM1 VCP PPIB DUT ATP5F1C SSBP1 SYNCRIP HIBCH RBM4 CYP4A22 PA2G4 EEF2 HNRNPA1 PSMC6 HNRNPF ACO2 NPM1 AK2 GAPDH CCT6A RUVBL1 HNRNPD UGP2 MAP3K20 SKIC8 VDAC2 ZNF18 TPM3 PRDX1 SERBP1 CAPZA1 CKAP2 TPI1 TUFM STIP1 PRB1 ZNF486 NMI OXCT1 OSBPL1A MTHFD2

Column: oncotarget-09-28042-s002.docx-0-GO_Biological_Process_1
Caption: subjected to MS/MS analysis to confirm the PMF identification. The results are reported in **Supplementary Table 2**
Genes (10): NPM1 GAPDH PA2G4 PSMC6 RBM4 SYNCRIP HNRNPD EEF2 HNRNPA2B1 SERBP1

Column: oncotarget-09-28042-s002.docx-1-ID_GO_0034248_Name_regulation_of_cellular_amide_metabolic_process_1
Caption: subjected to MS/MS analysis to confirm the PMF identification. The results are reported in **Supplementary Table 2**
Genes (8): SYNCRIP EEF2 RBM4 PA2G4 GAPDH HNRNPA2B1 HNRNPD NPM1

Column: oncotarget-09-28042-s002.docx-2-ID_GO_0071897_Name_DNA_biosynthetic_process_1
Caption: subjected to MS/MS analysis to confirm the PMF identification. The results are reported in **Supplementary Table 2**
Genes (6): HNRNPD HNRNPA2B1 PPIA CCT6A HNRNPA1 VCP

Column: oncotarget-09-28042-s002.docx-3-ID_GO_0009123_Name_nucleoside_monophosphate_metabolic_process_1; oncotarget-09-28042-s002.docx-7-ID_GO_1901657_Name_glycosyl_compound_metabolic_process_1
Caption: subjected to MS/MS analysis to confirm the PMF identification. The results are reported in **Supplementary Table 2**
Genes (7): ATP5F1C ALDOA GAPDH VCP TPI1 DUT AK2

Column: oncotarget-09-28042-s002.docx-4-Unnamed_1
Caption: subjected to MS/MS analysis to confirm the PMF identification. The results are reported in **Supplementary Table 2**
Genes (7): TPI1 UGP2 ATP5F1C ALDOA GAPDH VCP ACO2

Column: oncotarget-09-28042-s002.docx-6-ID_GO_0009141_Name_nucleoside_triphosphate_metabolic_process_1
Caption: subjected to MS/MS analysis to confirm the PMF identification. The results are reported in **Supplementary Table 2**
Genes (6): GAPDH TPI1 ATP5F1C DUT ALDOA VCP

Column: oncotarget-09-28042-s002.docx-9-ID_GO_0060249_Name_anatomical_structure_homeostasis_1
Caption: subjected to MS/MS analysis to confirm the PMF identification. The results are reported in **Supplementary Table 2**
Genes (6): PRDX1 ALDOA HNRNPD HNRNPA1 CCT6A HNRNPA2B1

Column: oncotarget-09-28042-s002.docx-10-GO_Molecular_Function_1; oncotarget-09-28042-s002.docx-22-Unnamed_1
Caption: subjected to MS/MS analysis to confirm the PMF identification. The results are reported in **Supplementary Table 2**
Genes (7): EEF1D ALDOA EEF2 RUVBL1 CAPZA1 SERBP1 PRDX1

Column: oncotarget-09-28042-s002.docx-11-ID_GO_0050839_Name_cell_adhesion_molecule_binding_1
Caption: subjected to MS/MS analysis to confirm the PMF identification. The results are reported in **Supplementary Table 2**
Genes (8): PRDX1 CAPZA1 EEF1D EEF2 ALDOA VCAM1 RUVBL1 SERBP1

Column: oncotarget-09-28042-s002.docx-17-ID_GO_0044389_Name_ubiquitin-like_protein_ligase_binding_1
Caption: subjected to MS/MS analysis to confirm the PMF identification. The results are reported in **Supplementary Table 2**
Genes (5): HSPA9 TUBB TPI1 VCP PA2G4

Column: oncotarget-09-28042-s002.docx-20-Cellular_Component_1
Caption: subjected to MS/MS analysis to confirm the PMF identification. The results are reported in **Supplementary Table 2**
Genes (7): STIP1 ACO2 ATP5F1C VCP HSPA9 PRDX1 VDAC2

Column: oncotarget-09-28042-s002.docx-21-ID_GO_0005759_Name_mitochondrial_matrix_1
Caption: subjected to MS/MS analysis to confirm the PMF identification. The results are reported in **Supplementary Table 2**
Genes (8): MTHFD2 ACO2 SSBP1 HIBCH OXCT1 VDAC2 HSPA9 ATP5F1C

Column: oncotarget-09-28042-s002.docx-25-Pathway_KEGG_database_1
Caption: subjected to MS/MS analysis to confirm the PMF identification. The results are reported in **Supplementary Table 2**
Genes (5): HIBCH TPI1 ACO2 GAPDH ALDOA
